Source: Rummagene, which extracts columns of genes from supplementary tables. Genes are given as human symbols even where the study used another organism, and not in the table's order.

Genes (37): ARHGAP11A, BBX, CCDC137, CCDC59, CCNT1, CDCA2, CDCA5, CWC25, DCAF1, DDX20, DNAJB6, DNTTIP2, ECT2, ESCO2, GEMIN4, GNL2, GNL3L, HASPIN, HLTF, KIF18A, KIF18B, KIF20A, MBD1, MSH6, MUS81, NOL7, NUSAP1, PINX1, RFC1, RMP64, UTP14A, ZGPAT, ZNF267, ZNF316, ZNF512, ZNF512B, ZNF574
Column: main.nxml--Gene
Caption: proteins, particularly those most heavily depleted by HIV-1 Vpr, was conserved across multiple lineages (**Table 2**)  Proteins Depleted by Vpr Variants from Multiple LineagesSIVrcmKIF18BKIF18AARID5BMKI67ESCO2ARHGAP11AZNF512BDCAF1NEPROZCCHC7PAPD5HASPINCWC25PINX1GNL3LZNF813RBM28BCOR

Genes (18): ARHGAP11A, ARID5B, BCOR, CWC25, DCAF1, ESCO2, GNL3L, HASPIN, KIF18A, KIF18B, MKI67, PINX1, RBM28, RMP64, TENT4B, ZCCHC7, ZNF512B, ZNF813
Column: main.nxml--Gene_Name

Genes (1169): AAMP, ABCA12, ABCB10, ABCC3, ABCD3, ABCF1, ABHD12, ACIN1, ACOX1, ACSL3, ACTA2, ACTB, ACTL6A, ACTR6, ADAR, ADNP, AEBP1, AFF4, AFG3L2, AGBL1, AGK, AGO2, AHDC1, AHSA1, AIFM1, AKAP8, AKAP8L, AKR1C1, ALDOA, ALKBH5, ALOX5AP, ALYREF, AMBRA1, ANKRD17, ANP32B, ANXA1, ANXA2, ANXA6, AP1B1, AP2M1, AP5M1, API5, APMAP, APOBEC3C, AQR, ARCN1, ARF3, ARG1, ARGLU1, ARHGAP19, ARHGAP31, ARHGEF18, ARID1A, ARL6IP4, ARMCX3, ARRDC3, ASCC1, ASCC2, ASCC3, ASF1A, ASH2L, ASPM, ATAD3A, ATAD3B, ATL3, ATP1A1, ATP2A2, ATP5F1A, ATP5F1B, ATP5MF, ATP5MK, ATP6V0A4, ATRX, AURKA, AZGP1, BAZ1A, BAZ1B, BAZ2A, BBX, BCAP29, BCAP31, BCLAF1, BCR, BOD1L1, BPTF, BRD2, BRD4, BRI3BP, BUB3, BUD13, BUD23, BYSL, C1QBP, C2CD2, C2CD2L, C6orf47, CA9, CABIN1, CACTIN, CALML5, CALR, CAND1, CANX, CAPRIN1, CAPZB, CASC3, CASP14, CBX1, CBX3, CBX5, CBX8, CCDC54, CCDC82, CCDC9, CCNB1, CCNE2, CCNF, CCNK, CCNL1, CCNL2, CCNT1, CCT2, CCT3, CCT4, CCT6A, CCT7, CCT8, CD38, CD3D, CD3E, CD4, CD47, CDC40, CDC42, CDC5L, CDC7, CDC73, CDCA2, CDH8, CDK1, CDK11B, CDK13, CDK2, CDK9, CDKN2AIP, CDSN, CENPF, CEP170, CEP250, CEP295, CEP350, CEP78, CEP85L, CFAP20, CFL1, CHAF1A, CHAF1B, CHAMP1, CHCHD3, CHD3, CHD4, CHST2, CHST8, CHTOP, CIRBP, CIRSR, CKAP2, CLASP1, CLTC, CMAS, CMSS1, COL25A1, COL6A3, COPB1, COPB2, COPS2, COPS3, COPS4, COPS5, COPS6, COPS7B, COPS8, CORO1A, CPNE3, CPOX, CPSF1, CPSF6, CPT1A, CRNKL1, CRY1, CSNK2A1, CSNK2A2, CSNK2B, CSTA, CSTF3, CTBP1, CTCF, CTPS1, CTR9, CTTNBP2, CUL1, CUL3, CUL4A, CUL4B, CUL5, CWC22, CYC1, CYRIB, DAD1, DAP3, DAXX, DBF4B, DBR1, DCAF1, DCAF11, DCAF7, DCD, DDA1, DDB1, DDOST, DDRGK1, DDX1, DDX17, DDX20, DDX21, DDX23, DDX24, DDX28, DDX39B, DDX3X, DDX41, DDX42, DDX46, DDX5, DDX50, DDX6, DDX60, DEK, DEPDC1B, DGAT1, DGKE, DHCR24, DHCR7, DHPS, DHRS1, DHRS2, DHRS4, DHX15, DHX16, DHX30, DHX36, DHX38, DHX57, DHX8, DHX9, DIDO1, DKC1, DLD, DLST, DNAAF1, DNAJA3, DNAJB11, DNAJC10, DNAJC16, DNAJC9, DNMT1, DNMT3A, DNMT3B, DOCK2, DPM1, DSC1, DSG1, DSP, EBP, ECT2, EDC4, EDEM3, EED, EEF1A1, EEF1G, EEF2, EFTUD2, EHMT1, EHMT2, EIF2S3, EIF3A, EIF3B, EIF3C, EIF3D, EIF3E, EIF3F, EIF3G, EIF3H, EIF3I, EIF3K, EIF3L, EIF3M, EIF4A1, EIF4A2, EIF4A3, EIF4B, EIF4E, EIF4ENIF1, EIF4G1, EIF4G2, EIF5B, EIF6, ELAVL1, EMC6, EMD, ENO1, EPHA3, EPRS1, ERG28, ERGIC1, ERH, ESCO2, ESF1, ESYT2, EWSR1, EXOC4, EXOSC2, EXOSC5, EXOSC7, EXOSC8, EXOSC9, EZH1, EZH2, FABP5, FAM120A, FBL, FBLL1, FBXO21, FBXO38, FDFT1, FEN1, FERMT3, FIP1L1, FLG, FLG2, FLNA, FMR1, FNDC8, FRG1, FUS, FUT4, FXR1, G3BP1, G3BP2, G6PD, GALNT2, GALNT6, GAPDH, GAR1, GATAD2A, GCN1, GEMIN2, GEMIN4, GFPT1, GIGYF2, GIMAP1, GMIP, GNAI2, GNAI3, GNAS, GNB1, GNB2, GNL3, GNPAT, GOLPH3, GPI, GPS1, GRAMD4, GSR, GTF2F1, GTF2I, H1-10, H1-3, H1-5, H2AC21, H2AZ1, H2BC11, H2BC12, H3C1, H4C1, HACD3, HACL2, HADHA, HADHB, HAT1, HBS1L, HCFC1, HDAC1, HDAC2, HDGFL2, HDLBP, HECTD1, HIRIP3, HJURP, HM13, HMG20A, HMGB2, HNRNPA0, HNRNPA1, HNRNPA2B1, HNRNPA3, HNRNPC, HNRNPD, HNRNPDL, HNRNPF, HNRNPH1, HNRNPH2, HNRNPH3, HNRNPK, HNRNPL, HNRNPM, HNRNPR, HNRNPU, HNRNPUL1, HNRNPUL2, HP1BP3, HRNR, HSD17B11, HSD17B12, HSP90AA1, HSP90AB1, HSP90B1, HSPA1B, HSPA5, HSPA8, HSPA9, HSPB1, HSPD1, HTATSF1, HTR1D, HUWE1, HYOU1, IARS1, IFI16, IGF2R, IGLL5, IK, IL16, ILF2, ILF3, IMMT, INPP1, INTS3, IPO5, IPO7, IQCB1, IQGAP1, IQGAP2, ITM2A, IWS1, JADE1, JADE2, JADE3, JUP, KAT7, KCNAB2, KDELR1, KDM1A, KDM2A, KEAP1, KHDRBS1, KIF13A, KIF18A, KIF20A, KIF24, KIF2A, KIF5A, KIR3DL2, KLHDC3, KMT2C, KPLCE, KPNA1, KPNA2, KPNA3, KPNA4, KPNA6, KPNB1, KPRP, KRT14, KRT15, KRT16, KRT17, KRT19, KRT5, KRT6A, KRT6B, KRT77, KRT78, KRT80, LANCL1, LARP1, LARP4, LARP7, LBR, LDHA, LDHB, LEMD2, LEO1, LETM1, LETMD1, LGALS3BP, LGALS7, LIG3, LMNB1, LMNB2, LOC102724594, LRIT3, LRP1, LRPPRC, LRRC59, LSM14A, LSM14B, LSM8, LTV1, LUC7L, LUC7L2, LUC7L3, LYAR, M6PR, MACF1, MACROH2A1, MAD2L1, MAGEB1, MAGED2, MAGOHB, MAGT1, MALRD1, MAN1B1, MAP1A, MAP7D1, MARK2, MAST4, MATR3, MAZ, MBD1, MBOAT7, MCM2, MCM3, MCM5, MCM7, MDH2, MECP2, MELK, MEN1, MEPCE, MFAP1, MGAT2, MGST2, MITD1, MLEC, MLLT1, MOGS, MOV10, MPHOSPH8, MRPS2, MRPS22, MRPS27, MRPS34, MRPS5, MRTO4, MSH6, MSMO1, MSN, MTA1, MTA2, MTCH2, MTDH, MTHFD2, MTREX, MVK, MYBBP1A, MYH10, MYH9, MYL6B, MYO1G, MYO5A, MYO9B, MYT1L, NAP1L1, NAT14, NAV2, NCBP1, NCBP3, NCCRP1, NCOA5, NDC1, NDUFS1, NDUFS2, NDUFS3, NFX1, NIPBL, NKAP, NKTR, NME1, NME2, NME4, NOLC1, NOMO2, NONO, NOP14, NOP2, NOP56, NOP58, NPM1, NSD3, NSUN2, NSUN5, NUCKS1, NUCLEOLIN, NUP153, NUSAP1, NXF1, OFD1, OR8G5, OSTC, OTUD4, P4HA1, P4HB, PABPC4, PAF1, PAICS, PAK1IP1, PARP1, PAXBP1, PBXIP1, PCBP1, PCBP2, PCNA, PDE3B, PDIA6, PDS5A, PDS5B, PELP1, PEX11B, PEX16, PFKP, PGAM5, PGAP1, PGD, PGK1, PGRMC1, PGRMC2, PHB1, PHB2, PHF10, PHF11, PHF14, PHF3, PHF6, PHGDH, PIMREG, PKD2L1, PKM, PLK1, PLRG1, PML, PNISR, PNN, PNO1, PNPLA7, POGZ, POLDIP3, POLR2A, POLR2B, POLR2C, POLR2G, POLR2H, POLRMT, PPAT, PPHLN1, PPIB, PPIG, PPIL2, PPP1CA, PPP2CB, PPP2R1A, PPP2R1B, PPP2R2A, PPP6R1, PPWD1, PQBP1, PRAF2, PRDX2, PREB, PRKDC, PRMT1, PRP4K, PRPF19, PRPF38A, PRPF40A, PRPF8, PRPS1, PRPS2, PRRC2A, PRRC2B, PRRC2C, PSIP1, PSMD1, PSMD2, PTBP1, PTCD3, PTDSS1, PTPRC, PUF60, PWP1, PWWP2A, QSOX2, RAB12, RAB1A, RAB7A, RAC2, RACGAP1, RAD21, RALY, RAN, RASAL3, RBBP4, RBBP5, RBBP6, RBBP7, RBM10, RBM12B, RBM15, RBM15B, RBM25, RBM27, RBM39, RBM5, RBM6, RBM7, RBM8A, RBMX, RBMX2, RBMXL1, RBPJ, RBX1, RCC2, RCOR1, REEP4, RER1, RETREG3, REXO5, RFC1, RFC2, RFC3, RFC4, RHBG, RIOK2, RNH1, RNMT, RNPS1, RO60, RPA1, RPGRIP1L, RPL10, RPL10A, RPL11, RPL12, RPL13, RPL13A, RPL14, RPL15, RPL17, RPL18, RPL18A, RPL19, RPL21, RPL22, RPL23, RPL23A, RPL24, RPL26, RPL27, RPL27A, RPL28, RPL29, RPL3, RPL30, RPL31, RPL32, RPL35, RPL35A, RPL36A, RPL37A, RPL38, RPL4, RPL5, RPL6, RPL7, RPL7A, RPL8, RPL9, RPLP0, RPLP1, RPLP2, RPN1, RPN2, RPRD1B, RPRD2, RPS11, RPS12, RPS13, RPS14, RPS15, RPS15A, RPS16, RPS17, RPS18, RPS2, RPS20, RPS23, RPS24, RPS25, RPS26, RPS27, RPS3, RPS3A, RPS4X, RPS5, RPS6, RPS7, RPS8, RPS9, RPSA, RRM1, RRP1, RRP12, RSBN1, RSBN1L, RSF1, RSL1D1, RSRC1, RTCB, RTF1, RTL9, RTN3, RTN4, RUVBL1, RUVBL2, S100A7, S100A8, S100A9, SACM1L, SAFB, SAFB2, SAP18, SAP30BP, SART1, SART3, SBSN, SCAF1, SCAF11, SCAF4, SCAF8, SCAMP3, SCCPDH, SCD, SCD5, SDHA, SDHB, SEC23B, SEC24C, SEC61A1, SEC62, SEMA4C, SENP5, SERBP1, SERPINB3, SERPINB4, SET, SETD1B, SF3A1, SF3A3, SF3B1, SF3B2, SF3B3, SF3B4, SFPQ, SGPL1, SIGMAR1, SIN3A, SKIC8, SKP1, SLC16A1, SLC16A3, SLC1A4, SLC1A5, SLC25A1, SLC25A12, SLC25A17, SLC25A24, SLC25A3, SLC25A4, SLC25A5, SLC25A6, SLC2A1, SLC39A7, SLC3A2, SLC7A5, SLTM, SLU7, SMARCA1, SMARCA2, SMARCA4, SMARCA5, SMARCB1, SMARCC1, SMARCC2, SMC1A, SMC3, SMC4, SMN1, SMU1, SNIP1, SNRK, SNRNP200, SNRNP40, SNRNP70, SNRPD1, SNRPD2, SNRPD3, SNRPF, SNW1, SON, SOX1, SPEN, SPN, SPRR1B, SPRR2G, SPTBN1, SPTBN2, SPTLC1, SPTLC2, SRCAP, SREK1, SRGN, SRP68, SRPK1, SRPK2, SRPRB, SRRM1, SRRM2, SRRT, SRSF1, SRSF10, SRSF11, SRSF2, SRSF3, SRSF4, SRSF5, SRSF6, SRSF7, SRSF9, SSB, SSBP1, SSR1, SSR3, SSR4, SSRP1, STK25, STK39, STRAP, STRN, STT3A, STT3B, STX3, SUB1, SUN2, SUPT16H, SUPT5H, SUPT6H, SYMPK, SYNCRIP, SYTL2, TAF15, TAMM41, TARS1, TASOR2, TBL2, TBR1, TCAF1, TCERG1, TCF20, TCP1, TECR, TFG, TFRC, TGM1, TGM3, TGS1, THAP12, THOC1, THOC2, THOC3, THOC5, THOC6, THRAP3, TIMM29, TIMM50, TIMMDC1, TKT, TMA16, TMCO1, TMED10, TMEM106B, TMEM109, TMEM160, TMEM165, TMEM192, TMEM201, TMEM33, TMEM43, TMPO, TMX1, TMX4, TNPO1, TOE1, TOMM20, TOP1, TOP1MT, TOP2A, TOP2B, TOR1AIP1, TPI1, TPR, TPX2, TRA2A, TRA2B, TRAM1, TRAP1, TRIL, TRIM21, TRIM28, TRIM39, TRIP12, TRIP4, TRMT1L, TRRAP, TSLIG3A, TSLIG3B, TSPYL1, TSR1, TUBA1B, TUBA1C, TUBA4A, TUBA8, TUBB, TUBB3, TUFM, TUT1, U2AF2, U2SURP, UBA1, UBR5, UBTF, UGGT1, UHRF1, UNG, UPF3B, UQCR10, UQCRC2, USP7, VCF1, VCP, VDAC1, VDAC2, VDAC3, VIRMA, VTN, WDR18, WDR5, WDR82, XAB2, XIRP2, XPC, XPO1, XRCC1, XRCC5, XRCC6, XRN1, XRN2, YBX1, YBX2, YBX3, YLPM1, YME1L1, YTHDC1, YWHAB, YWHAE, YWHAG, YWHAH, YWHAQ, YWHAZ, ZBTB11, ZBTB40, ZC3H10, ZC3H11A, ZC3H13, ZC3H18, ZCCHC8, ZCRB1, ZFP82, ZFP91, ZFR, ZFYVE26, ZG16B, ZKSCAN1, ZMAT2, ZMYM3, ZNF100, ZNF101, ZNF106, ZNF107, ZNF12, ZNF136, ZNF160, ZNF184, ZNF189, ZNF197, ZNF226, ZNF227, ZNF267, ZNF292, ZNF316, ZNF326, ZNF337, ZNF428, ZNF430, ZNF431, ZNF432, ZNF439, ZNF445, ZNF451, ZNF460, ZNF506, ZNF532, ZNF549, ZNF574, ZNF611, ZNF614, ZNF616, ZNF624, ZNF627, ZNF638, ZNF662, ZNF672, ZNF680, ZNF687, ZNF721, ZNF724, ZNF732, ZNF74, ZNF749, ZNF761, ZNF766, ZNF770, ZNF805, ZNF808, ZNF813, ZNF845, ZNF865, ZNF92, ZNF93, ZRANB2
Column: mmc2.xlsx-IP-MS_Fig_3-Gene_name; mmc2.xlsx-IP-MS_Fig_3-Gene_name_1
Caption: with the other proteomics datasets presented here, in a readily searchable interactive format in **Table S1**  Table S1. Interactive Database of Protein Changes in the Datasets Described Here, Related to Figure 1

Paper: PMC6506760
